Gene lists read by software from the paper's tables and supplementary files (Rummagene). Names were converted to human gene symbols, whatever the organism studied; row order is not kept.

Genes (1406): TMEM37, C1orf115, SGMS2, SLCO3A1, PPARA, STOM, SLC34A2, PRSS23, HLA-C, NNMT, CAPN13, NMNAT3, CPEB2, KLF5, ESRP2, RASGEF1A, COMTD1, SLC39A13, CTSH, FRMD3, COL4A3, KLF9, PROM1, CASZ1, TOR4A, PON3, B4GALT1, PLPPR1, LRRC2, PRR15, SLC46A3, LMNTD2, GGT5, KLF6, PLCH2, ACTL10, ST14, ILDR1, MVK, TMT1A, PEX11G, TYRP1, GRAMD1C, PTPRB, CCDC187, RIPK3, SLC38A11, TNFSF12, TCN2, TCIRG1, JADE2, HSBP1L1, S100A5, PDGFB, S100A2, PDE1A, CPT1A, LY75, BCL6, DNAH5, ANXA4, GATA2, AVPR2, HSPB7, RBP4, VEPH1, SACK1H, KLC3, P3H2, ZNF366, BHMT, PTGES, RBKS, HNF4G, IL36R, OSGIN1, THSD7A, GIMAP7, SLCO4A1, SAT1, MS4A1, UPP1, SEMA4A, KLHL21, TSLP, SERPINF2, CLCF1, CPNE8, AGFG2, DPP7, B3GNT2, SYNPO, C16orf86, REEP5, GPR132, RNF213, FUCA1, ANXA2, CLDN2, S100A14, JUNB, OLFM4, SMIM24, CTF1, CA4, NUDT8, VTCN1, TMEM255B, HLA-F, CEBPB, CAPG, COLEC10, OVOL2, AGR2, PRKN, PNOC, UPK1A, FAM110C, GLDC, PALM3, SLC16A12, ATP1A1, CRIM1, SELENOM, RGN, CFTR, MPPED2, RNF128, ZBTB16, PDE4A, LGALS9, RNF43, ATP6V1B1, S100A10, PCDH1, SLC5A10, GLRX, DRAM1, GSAP, ELOVL7, NAP1L2, NOSTRIN, SAMSN1, SYTL4, LRG1, SLC6A6, PTK2B, NR1H4, SLC25A34, NEURL3, UGT2B7, CLIC6, P2RY6, FYB2, HSD17B2, MAOB, SECTM1, MPP7, GADD45B, QPCT, SLC26A4, EML2, CARMIL1, ENAM, CYB5D2, MT1H, TNFSF13, FOSB, HNMT, IL7, SCNN1A, KRT5, ZMYND12, VGLL3, PRSS35, IRX2, ACSS1, LOC102724197, PLPP2, RDH13, PPL, TTLL6, PCK1, CYP24A1, MRGPRF, KRT19, ADAP1, GAS6, TBX2, RBBP8NL, IL18BP, XCR1, AMBP, DUOX2, IRX6, HABP2, IL1B, PLCL1, SPNS3, EPCIP, EPAS1, VDR, HAO2, RS1, SLC9A3, CKMT1B, GALNT14, VSIG8, KLRG2, ZNF385B, KCNIP4, COL7A1, NAGS, LGALS3, BCAM, KCNK13, RBP2, DENND2D, LPIN3, KIAA0040, RHOD, KITLG, PRRG1, EML6, CES4A, POU3F3, PRR15L, TIE1, S100A6, GABRE, SLC44A2, PCP4, CCR7, ACKR2, USHBP1, MGLL, GAL3ST1, PLPP1, DSCAML1, UPK2, CRIPTO, SLC38A5, ZPBP, STARD10, DOK7, ADGRF1, NUAK2, ARSL, ARG2, KRT8, GGT1, ACMSD, SOD2, AKR7A3, CLDN16, DUSP1, TNFRSF11B, GPC4, SPMIP8, ELMO3, KLHDC7A, GPR68, KCTD16, ACSL5, SCPEP1, HCN2, DUSP15, STPG3, ARSD, NCMAP, POU5F1B, PIEZO1, TMEM54, EVPL, SYCP3, CCDC178, MOCOS, TMEM45B, RINL, SULT1C2, CRB3, SYNGR1, TNFSF10, HERC3, SP140L, SGSM1, CLCNKA, LAD1, RAB17, CD300E, CLEC14A, GSTM3, PTGS1, UNC93B1, SLC14A2, COL4A4, SLC6A20, MAL, KLKB1, TCAF2, RAPGEF3, SLC5A12, LRATD2, LTF, SUSD2, HLF, GJB1, HLA-E, NOS3, CD151, STAP1, RBPMS, BLVRB, ARHGAP18, CSRNP1, TUFT1, BCO1, KCNJ5, SUCNR1, GALNT18, PPP1R1A, SPR, ENPP2, RNF144B, GPRC5C, FOLR1, AGPAT2, SULT2B1, RIPOR3, ATP6V0A4, EPS8L2, HPD, DNAI1, CARD6, ACE2, CD3E, NFKBIZ, FSTL3, FAM81B, KCNJ3, HBA2, LYRM9, CABP1, RASD1, RCAN1, CDK2AP2, OPLAH, SMIM32, SDC4, NCEH1, ALPK2, ENTPD8, CYFIP2, PAH, SLC12A1, ZC3H12A, RRAD, IL1RN, ATP6V0D2, PPIC, OVOL1, GAA, APCDD1L, CATIP, PHYHIPL, SEMA3G, TMPRSS2, ELF3, RNF207, TMEM72, IL15RA, CAVIN3, CCL28, FLACC1, APOL6, NIBAN2, IL17RE, ETV7, ITGB7, SPAAR, PVALB, CD9, WFDC1, VNN1, TNFRSF14, CBLC, ANXA11, SYCE3, SSH3, ZFP36, ACY3, MMP19, ERICH5, SLC52A3, CPXM2, ABI3, PHLDA2, MVP, BCL3, TMEM52B, KLF15, FOXQ1, CRYAB, ZC2HC1C, ICA1, B3GALT4, ZNF44, BCAS1, TMEM102, AQP7, KCNJ10, APOL1, TCIM, UPK3B, CISD3, CNDP2, GCA, VAMP8, TFCP2L1, TGM2, NR4A1, HSPA2, PKHD1, GOLT1A, CPVL, CLEC3B, HSH2D, BDKRB1, HLA-B, SLC25A30, CLDN4, SLPI, MAGIX, IGFBP7, CLEC4E, KCNC3, MRPS6, EVC, CES1, ME3, GARIN1A, SOD3, CAVIN2, TSPO, LZTS3, PTGER3, CNGA1, SMAGP, FAM177B, CYP2W1, SLC16A5, RNF224, TPPP2, AGRN, TMEM47, BICC1, CA2, ACSL1, CLYBL, MYZAP, C6orf132, ACADS, PRELP, RARRES1, EDN2, CD82, TBC1D2, PLPP4, AREG, KLF4, EFCC1, LYNX1, TAPBPL, KANK3, NECTIN4, PTH1R, FUT6, ACP3, CNPPD1, CARD11, GSN, MYRFL, CCNI2, TOP6BL, TACSTD2, CCN1, LMO7, KLHDC7B, PRSS22, CYP2S1, PTER, PSMB9, POMC, TRADD, CDKL1, SLC4A4, SERPINA5, C1orf116, HYAL1, LENG9, LCN12, SOX17, MCRIP2, ACADVL, SLC22A3, POU2F3, HSPA12A, PERP, DNASE1L3, SLC27A2, CXCR6, ARHGEF16, CCDC69, WNT10A, ATP10B, CFI, PLA2G4F, FOS, KLK1, FAM167B, OSBPL3, GRHL2, SPP1, SKAP1, CRYL1, MIOX, SELP, SIAE, TMEM125, ANKRD33B, PRR5L, DEPTOR, RAI2, CNGB1, IL1R2, CXCL1, SCN2A, SLC30A2, LPL, IL11, PROC, RAB19, AOC1, SCIN, PROCR, STAT3, SYPL2, RASL11A, SCNN1G, GSG1, CLDN14, AKR1C1, CRYBG1, S100A16, KDF1, ADH1B, GMPR, SLCO4C1, ASPA, A1CF, DEGS2, CBLN2, CDH1, SLC5A3, AMY2B, DEFB1, PPARGC1A, MALRD1, TMBIM1, ABCA13, EDN1, CAPN12, ERLN, PDZK1IP1, FBXL16, FRY, C1QTNF1, CEACAM1, CD5, TNF, GIPR, HBEGF, CXCL8, CP, PNP, INPP5J, AHR, CISH, SPTBN2, GPBAR1, SLC26A7, SERPINA1, SLC44A3, PIM3, VWA1, SMTNL2, CYSTM1, NPNT, CLDN1, PROSER2, PEBP1, CXCL16, SOCS3, CXCL3, FABP3, ARRB1, KRT80, CAPN8, PLEKHH2, PLCXD2, SELE, HEPACAM2, HBA1, GNA14, IQUB, ARHGAP8, CHD5, NEIL1, SLC60A1, GRHL3, SLC8B1, ESR1, ACOT11, CCL22, CCDC9B, USP2, GPX3, ARHGEF15, NUPR1, SLC12A3, SLC6A13, PBLD, SPX, MAN1A1, PRKCH, MTUS1, ROBO4, TSPAN8, RNASE1, FBXL8, ATP2A3, TUBA4A, CRYBG3, ENG, ADA2, SLC4A9, GPRC5B, MAOA, ERP27, DPYD, NUDT18, F2RL1, PGCKA1, AP1S3, GPX2, FAM167A, VIP, MT1F, SLC4A11, RTP4, ESRRA, MPC1, TNK1, MBP, SYT15, NINJ1, REEP6, SOWAHA, HS3ST1, TRIM47, GALNT3, ATP6V1C2, TBC1D4, ABCG8, TSPAN1, CAPS, TAL1, HMGCS2, OVCH2, DPP4, SLC66A3, IFIH1, PRKAG2, TMEM139, CFB, HS3ST6, TMCO4, NPR1, KRT17, PDE6G, TXK, SLC4A1, OSMR, MT1G, TMEM229B, WNT7B, FGF9, F2RL3, C1orf210, ATP4B, MFAP3L, HNF1A, CBX7, SLC67A1, RORC, IL2RG, POU5F1, STUM, CYP4V2, ALOX5, TANGO2, CBR1, PTH2R, WNK4, FBXO2, ST8SIA6, SVOPL, APOL3, PDXK, PADI2, GIMAP1, FCER1A, MT3, BSPRY, FCGBP, TMC4, BIRC3, CFAP221, FXYD2, CLDN23, CCDC148, LHFPL3, SCNN1B, ITGB4, DAW1, SIM1, FOXJ1, PEAK3, GPER1, COBL, FNDC9, WWC1, RANBP3L, GBP4, IRF5, CD40, IL18RAP, HRH1, HNF4A, CD74, ALDH8A1, CTSD, ITGB3, MLPH, FGFR3, TRPV4, POU2AF3, CLDN8, RAB25, RBP7, SGIP1, GPAT3, PDE2A, RHBG, TRHDE, FGD4, ARHGAP40, ITK, DMGDH, ZBTB4, FCN3, ITGB6, TMPRSS13, CLCNKB, TSPAN33, GRB7, PARD6B, HRCT1, RAET1G, KCNK15, ABO, SH2D1B, ITGA2, PLLP, STARD8, FHL5, LIN7A, KCNJ15, SMIM22, SLC25A4, SCGB3A1, PCP2, CLU, AIF1L, SLC3A1, COMP, ABCG5, NPAP1, B3GNT8, BNIPL, EEIG1, FXYD3, SYBU, ICOSLG, NTN4, RRAS, C5AR2, TMEM213, RSPH1, POF1B, AVPI1, LRIT3, GPR171, PCED1B, MT1M, LIMS2, AMDHD1, KRT7, TC2N, RHOB, KCNJ13, AQP1, PRDM16, GPRC5A, ARHGAP24, RAET1E, ECHDC3, STK32B, PAQR5, FAM241A, LRRC32, MTURN, ACADL, CH25H, BATF2, CABCOCO1, SOSTDC1, PLEKHN1, PPP1R36, ITIH5, INMT, NUDT7, LDHD, DUSP2, PLA1A, TPD52L1, ECRG4, CCNO, ZFYVE28, PLSCR2, TIMP3, IRAK2, KIF13B, LTB, COL18A1, RASGRP1, C2CD4D, NPY5R, CCNP, GADD45A, CNGA4, UNC5CL, TFPI, KRT23, C10orf95, BLNK, NBEAL2, LIF, AKR1B1, CLDN7, ACKR5, ARHGEF38, GLTP, TBXA2R, GRIP2, MYO3B, HCFC1R1, SGK2, TLDC2, FGF1, DCDC2, TACC1, TICAM1, BTC, TDRD9, FN3K, TMEM144, MUC1, GIMAP5, COBLL1, CHL1, MYH14, ADAMTS16, LIPC, TEK, CRACDL, DENND1C, MMRN2, SPMIP6, CGN, PRRG2, ARAP2, SHB, PTGS2, MFSD6L, TM4SF1, CRHBP, GABRP, MAN1C1, ADRA2A, NR3C2, CKMT2, FAM131C, PRRG4, GPR4, CDKL2, HSD3B7, ZPLD1, FER1L6, MYOF, DMRT2, LRRN2, CITED4, LPCAT2, ZBTB7B, NUPR2, EGF, PRSS8, CACNA2D3, GRAMD2B, ZBTB7A, CFAP73, MISP, SOX18, NDRG1, ARHGAP29, CHDH, TJP3, MLKL, EPCAM, PLSCR1, ESRRG, ZMYND15, RGL3, IRX1, TMEM176A, TOB1, TACR1, MITF, MMP24OS, MUC20, DENND3, BGN, NACC2, LNX1, ARC, CASR, NAPRT, GATA3, HNF1B, PLCG2, ARSA, ST3GAL4, SH3GL2, LYPD6B, MALL, ANKDD1B, PFKFB3, GCNT4, TFAP2B, ATP1B1, SPTLC3, NR1D1, UNC13C, EGR1, MMEL1, NR4A2, GRHL1, A4GALT, ENDOD1, ACTRT3, NIPAL1, LIPH, SCN3A, AK7, RGS7BP, ACSM5, SAMD12, PDZK1, DMTN, TPST2, SLC1A1, HOXD8, CNTNAP3B, SLC14A1, CHRD, MYO5B, PTGER1, ROBO3, ZNF331, IFI35, PERM1, EHF, GPR17, MELTF, TFEB, BMPR1B, SLC26A9, SLC16A4, AQP3, CRYZ, MMP7, FAM3B, CDCP1, KL, PAPLN, CD274, VAV3, UMODL1, SH2D3A, HGD, UPB1, LLGL2, IER2, ESR2, EPS8L1, MYOC, PTGFR, SYNGR2, TFPI2, CA12, FOXP2, ICAM2, RILP, SLC28A1, TINCR, FMO2, BHLHE40, C11orf16, C4B, ITGB8, CLDN15, ATF3, COX7A1, RAB11FIP5, GOT1, FAM180A, IRF6, TBC1D8B, PSMB10, GPR160, CEBPD, ANGPTL3, GDF15, EPHX3, TNFRSF12A, PCYT2, CIITA, HPN, ATAD3C, ATP10A, SOCS1, PIK3C2G, LIX1, SACK1F, ADH1C, RHCG, RBP5, LRRC19, EGR2, PARD6A, CABP4, GRM1, TTC39A, ICAM5, TINAGL1, C4orf36, GPR146, TRPV6, IMPA2, CPM, PER1, BCL2L15, TFAP2C, TNFRSF10A, PSORS1C1, BCL2L10, DUSP9, ITPR3, KIF26A, FGD3, LARGE2, ABCA4, ATP12A, PRODH, BBOX1, CXCL14, DOK5, PAPPA, BHMT2, CLMN, ADGRG1, NLRX1, ACSS3, ALDH1L1, CLDN19, TRNP1, SLC16A11, TRPM4, TMEM176B, EVA1C, MAP3K15, RHEX, GNG7, PSD4, NR0B2, ESAM, GIMAP6, STAC2, FAM20A, B3GNT3, THRB, S100A3, ANO5, RAP1GAP2, TMEM61, OGDHL, PTGER2, GABRA2, METRNL, GALNT15, CST6, AQP6, PLAAT4, SH3TC1, ENTREP1, P2RY8, GLIS3, RASAL1, TMED6, ANXA3, ASAH1, NHLRC4, ALS2CL, MISP3, FAM110D, CCDC160, CST7, ASPNAT, RASIP1, KCNC4, LMO1, UAP1L1, SERINC2, C17orf107, NOS1, MACC1, CASP10, PLA2G4A, CYSLTR2, NAPSA, TNS4, TMPRSS4, KLF2, FGR, PIK3IP1, RBM47, L1CAM, PAQR7, THEM5, EMX1, VSIG2, TNS1, MAPK13, TLCD1, ALDOB, SLC25A35, UGT3A1, PLIN5, CDC50B, SDC1, ACBD4, SLC49A3, EHD4, MARVELD3, CPEB3, SLC2A13, TMEM184A, ESRRB, CALB1, SHH, TLCD2, FRMD7, THBS1, ACKR1, AGRP, PPARG, TP53INP2, FBXO44, HDAC11, CCL2, ENPP5, TMEM88, ITGA3, HFE, AMN, TMEM171, LURAP1, FAM151A, HTATIP2, PCBP3, IRX3, FGL2, ACAT1, VWA5A, GRAMD2A, SPTSSB, PRR35, KCNQ1, SLC48A1, CYP17A1, SFN, CDH16, PALMD, TNXB, ABCB1, KIFC3, BICDL2, ALDH4A1, LAMB3, GABARAPL1, SERPING1, NPC1L1, SLC44A4, IER3, LMTK3, PRKCQ, GADL1, TMEM86A, ERMP1, ANXA9, SIGLEC11, SLC43A2, G0S2, MEDAG, SLC15A2, NR4A3, KSR2, ABHD14B, GNGT2, SERTAD1, ADRB2, ADAMTS1, SUSD4, GRB14, KCNK6, BICDL1, CPTP, CLDN10, CPEB4, AKR1C2, S100A4, PROM2, NPY1R, SLA2, CXCL2, ZHX3, LRRK2, FAM149A, BTG2, PIGR, SPNS2, LCK, MMP24, ABCC3, TLR5, SCTR, PHYHD1, PDK4, IGFALS, ADRA2C, H1-2, RASSF7, SLC22A11, S1PR4, GCGR, SLC19A3, SLC6A12, SIGIRR, MROH7, ARL4D, IL6, ARHGEF10L, ANKRD24, BDKRB2, TM4SF18, RAP1GAP, MYO1C, VWA3B, TSPAN7, NCOA7, LHX6, HSD11B2, P2RY2, USP53, MAFK, PITPNM2, KCNJ16, ALDH1A1, PKP3, DEPP1, FA2H, EPHA1, S100P, C19orf33, TMEM51, MAFF, FOSL1, ITGAV, SERPINE1, SLC16A7, EGR3, C16orf89, WFDC2, CNKSR1, CA10, CCL20, CYB5A, EFHD1, RNF183, CHCHD10, HERPUD1, GBP2, ASCL2, GBP3, C4A, TGFB1, PPP1R13L, CLNK, RPH3AL, CCDC198, ACTR3C, ALX1, ADGRF3, MYH11, LY6K, THY1, SGK1, CSF1, FLRT1, FRK, FOSL2, DHX58, TENT5B, TCEA3, PLAU, TTC22, NAT8, GSTM5, PRSS16, MECOM, RAMP3, COL28A1, TLR3, KIF12, COMT, GCNT3, TMEM238, LRRC73, SLC9A2, TCTA, ADHFE1, KCNJ1, PLEK2, FOXA3, KRTCAP3, C11orf96, FBP1, SACK1B, MT1E, SMIM5, CKMT1A, CX3CL1, IRF1, ADAMTSL2, CLTRN, NMRK1, ICAM1, GIMAP8, TRPM3, SPINT1, SHE, HOGA1, CGNL1, GGT6, AHNAK, CFAP95, CASP4, CYS1, SHANK2, DDIT4L, VWA5B1, AP1M2, NAAA, IRX5, CDC42BPG
Column: pone.0312178.s001.csv--AQP2

Genes (1741): NOTCH2, ZNF732, GLDN, ZNF519, TLX2, GRM7, MEIS1, C1orf105, CEP78, H4C3, FZD3, ZIK1, DLX1, EGFLAM, MYEOV, CACNG8, MORC1, LRRN1, TEX15, OPRK1, KLK7, SCG5, LHX2, PCDHGA5, SOX21, IQSEC3, ZFR2, WDR62, FBXO43, LRRC20, MINAR2, VSTM2A, PAX1, CDK5R2, KCNAB3, CUX2, PAX3, C1QTNF4, PCDHB10, STAT4, TRIM58, LCN1, SSTR3, CXCR4, LRP4, KCNG1, RAB9B, TCF4, NCAPG2, ST6GAL2, SRSF12, B3GALT1, SHISAL1, VGF, SH3PXD2B, POU6F2, CASKIN1, DPF1, ZNF730, CRYBB1, GDF10, RGS4, PLP1, APOC1, SMIM45, CENPN, DHFR, LASP1NB, MAP4K4, SINHCAF, CNTN2, GDF11, PWWP3B, ILDR2, POSTN, CDCA7L, BACH2, MYOZ3, RTN1, PCDHGC4, TRIM43, CDK8, CCDC150, TNNT3, TGM3, ZNF729, SPHKAP, DKKL1, GNAO1, GDNF, CNTNAP4, DPF3, TOP2A, H3C7, CRACD, SPSB4, TRABD2B, OLFML2B, NEK2, APOA1, ABCC8, NELL2, ZNF750, SH2D4B, ANKRD13B, DBF4, GAS1, FAM181A, XRCC2, PCDHA13, MYO15A, PCBP4, H1-5, RCOR2, TRIL, ZFP69B, TSPAN11, PLCH1, DCLK1, TGIF2-RAB5IF, RUMY4, CHSY3, WFIKKN1, UNC5B, PLAC1, H2BW2, NPY2R, PPM1E, NCAM1, CDK5R1, AMHR2, CALCB, STRA6, CA3, ROR2, TPX2, LRFN2, REEP2, MAD2L1, HOXB13, C1QL1, PYCR1, GPR19, MYCN, H2BC17, CENPW, RUMY1, CDH20, MAP1LC3C, PDE7A, CFAP20DC, FRRS1L, CCDC33, CCDC194, GABRA3, USH1G, OR51E2, KCND2, TBXT, IL20RA, ISX, CYP27C1, HOMER2, ZMAT4, KIF23, H2AC12, SOX11, ZSCAN10, KIRREL3, GAD2, LZTS1, ALK, LRTM2, XKR5, ADAMDEC1, ANTXR1, FNDC5, TEKT5, BORA, RNF175, FLRT2, SCD, MGAT4C, EBF2, BRIP1, KCNA5, CIMIP2B, GNAL, CDKN2A, VSTM2B, LRRC14B, ST8SIA1, MANSC4, PCDH19, FABP4, DLK1, PTPRR, MARCKSL1, KCNH8, CENPA, IGF2BP3, CIBAR2, UCN3, ARL5B, RGMA, NKAIN3, CFAP74, WASF1, HSF2, KLF14, HMMR, LRRC71, MYO16, KCNK2, TAF5, SLF1, HAS2, SLC6A11, TAF1A, SFRP5, IGSF11, MARCHF4, NCAN, SGO1, RAB39B, PLEKHA8, GABRR1, RBP1, E2F2, LINGO1, RELT, LMNB1, LEFTY1, ADCY8, GRIN2A, TYMS, WASF3, CDK15, SHISA2, PRSS56, NHLH1, HOXD11, CERS1, MATN4, ADCYAP1R1, CFAP77, SCRT1, CIP2A, ZNF850, CHI3L1, FOXP4, MCM2, CORO6, NPY, ADD2, LOX, SERTM1, CNTN5, CD19, CDCA8, BEND3, HAUS1, SLC25A21, SLCO6A1, PBRM1, SHISA7, CNTNAP5, MMP23B, NTMT2, TCEAL5, KLHL23, MARVELD1, LY6G6F-LY6G6D, DLX2, SYCP2L, NSG1, NRXN2, ZNF280B, MTUS2, ACTL6B, E2F7, POLQ, EYA1, KIF18A, FGF17, ACTN3, PPP2R2C, TLCD3B, CHRND, ITGA8, RTL1, TIAM1, MKX, SLC2A5, FANCD2, MAGEL2, SLC1A3, SPIN4, TMC2, CDH2, KDM2B, PTF1A, LDLRAD3, KIAA0319, KLHL31, CENPI, RFX3, RTN4R, CILP2, DNAJC12, C18orf54, DOCK3, KIFC1, SPAG6, ARID3C, LPAR4, ESPL1, PRR7, E2F3, MYOG, MMP17, VASH2, H2BC14, KCTD19, B3GAT1, CENPVL3, CENPE, JSRP1, NCAPD2, COX6A2, GLP1R, POLE, OR2L13, APLP1, GABRD, PIANP, DLX4, CHEK2, BMP7, SLC6A5, HOXC13, FADS2, PARPBP, TRIM46, DEPDC1B, KCNK10, SALL4, CNMD, CDCA7, LAMA4, SIX3, CKAP2, CABYR, CDK1, MEST, PCDHA4, GAS2, CCNF, RIMS4, MYL7, DYDC2, NRG3, ALOX15B, NTF4, TMEM114, AQP12A, SLIT2, CCL15, SLC27A6, BCHE, OR13A1, PROKR1, TENM4, OTOGL, MSTN, CENPV, SLC18A3, GARIN5B, CCND2, TCEAL7, WDR76, LRFN5, CRYGD, GABBR2, MYBL2, CLSPN, WNT5B, FSTL5, MLC1, TMEM59L, C1QL4, CCNA2, SH3RF3, KIF11, LHCGR, FSCN1, PTPRZ1, GLI3, GAL3ST2, LOXL3, RNF157, CCL25, BRCA1, MYL11, NAV3, PACSIN1, KNSTRN, GLRA3, PCDHB9, SHCBP1L, CD1D, PARP1, KCNN1, ALX3, ITPRIPL1, TTC6, TRAIP, CTCFL, ANKRD18B, GLRA2, OTOA, SMARCC1, AZU1, HES5, SLC2A7, PAX7, MAPT, NETO2, SLC30A3, DMBT1, FXYD7, IGDCC3, ABCA9, MPPED1, MYPN, KCNC2, KCNQ5, TIGD3, SLC1A6, HHATL, H2AC21, KREMEN2, GBX2, OBP2B, CDC25A, PPP1R3G, LIN28B, PCDHGA1, ZNF679, BRINP1, APC2, CFAP107, IGF2, DCLK3, C12orf42, KLHL40, AQP12B, GPR173, RCVRN, CACNG4, KLK8, RSPO3, MMP16, B3GAT2, SKP2, SLC38A8, SNCAIP, RSPO4, RAD51, C1QTNF9B, FGF4, ALPI, PRAC1, SEZ6L, TM6SF2, ZNF703, CDC25C, ELAVL2, SLC12A5, SULT1E1, FOXD4L1, DNAJC5B, GNG13, DAPL1, KCNE5, RFX4, PAX9, RMI2, SDK2, UNC5A, ATP1A2, PRR11, OPRD1, TMEM145, MYBPC1, SP7, INA, PDIA2, TICRR, MMP26, NTRK1, TET1, MMP9, CASQ1, DLG5, RD3, CILP, PLEKHG1, PPY, C3orf70, MKI67, PAK5, NEUROG2, STEAP1, GPR63, ELAVL4, TCF24, CDH11, SORCS1, H2AC16, CALN1, CEP170, ROR1, FIRRM, PNMA2, JPH3, HORMAD1, RNASEH2A, SLC6A15, NEFH, RBM20, VCX, PNMA8C, PXDN, DOK6, FANCB, ATOH7, PCDHA10, C1QTNF7, PSAT1, DLGAP5, IL17RD, IGFL4, FLVCR1, KIF20A, CPLX2, TDRD15, MYB, PLA2G4D, FGF13, CCDC136, NEIL3, SPINK2, EMILIN3, APOBEC3H, ARHGEF39, CPED1, POPDC3, BUB1B, NKX2-5, LMOD3, WNK2, TENM2, NBAS, HOXC12, LPAR3, KIAA1586, BARD1, FGF14, PEBP4, SUV39H2, MTBP, SIX4, SRPK3, MAEL, LRRC17, BRCA2, ANK1, MDK, STMN4, MTHFD2, MCM4, GXYLT2, OR2B6, SPDL1, CCDC169, SULT4A1, ONECUT2, QSER1, GALNTL6, CENPP, ADGRG2, OBP2A, EMID1, TRPM5, CCDC167, ARID3B, PAPPA2, ASTN1, PRRT4, AURKA, NKX3-2, NUSAP1, CNTN6, FRMD5, FABP7, GTSE1, SDS, TMC3, MEX3B, GCK, SPOCK3, RUMY2, GPR83, EN1, GRIK4, GPR26, CCNJ, TNNI3, SYT14, FKBP10, TCF3, CPA2, SCN5A, NKAIN1, FSD1, LHFPL1, GPR137C, H2AZ1, MB, ISL2, NRP2, MEOX1, KIF21B, SIGLEC8, ECT2, TMEM108, NMU, H2AC17, CHRM2, PNMA6F, CCNB2, BPIFB2, LGR5, IGSF9B, BRINP2, MUC12, TMEM151B, IGSF21, H2BC7, DPYSL4, CHST8, PRB3, SIX2, FAIM2, BNC1, E2F8, TUBB, SACK1D, MYO3A, CCDC77, VAX2, ADGB, LRRTM2, AFF2, ENOX1, LMX1B, STRIP2, TMEM100, ATP1A3, HBQ1, LECT2, SNCA, NLRP1, MEIS2, BCAT1, CA9, TMEM178B, MIA, ATAD5, PRRX2, GALNT8, DISP3, CDH8, CLVS2, DYNC1I1, AP3B2, MYOD1, UNC45B, GOLGA6L9, MEX3A, RNFT2, RGS7, NFE2, FBN2, SEL1L2, KCNH2, STAC3, MYOT, FBLN7, FAM217B, PURG, UBE2C, TMSB15A, ACTN2, KIF19, CCDC88A, B3GALNT2, FZD7, CDKN3, SGCG, ADAMTS14, CENPO, LRTM3, FLNC, PCDHGB2, ATCAY, CDC45, NME1-NME2, RNASE10, FAM171A2, WNT16, TUBB3, PLK4, CACNA1E, EFNA3, CTSV, PRELID3A, PGF, LIN9, ATP8A2, GNG4, CACNA1S, FAM78B, MIS18BP1, CELSR3, TMEM221, KCNB2, MELK, SEMA3E, KNL1, CCNB1, VSX2, SPACA3, MEGF10, SOHLH2, SPTB, JPH1, LRRC30, TCP11X2, CHRNA3, B4GALNT4, TRIM43B, GCSAM, NKPD1, CNR1, AADAT, PCDHA2, RIMBP3, ORC6, CD276, MYBPC2, CACNG6, ZNF727, CNPY1, GABRG3, SCUBE3, LRRD1, GREB1, FAM135B, GLI2, PCLAF, LGALS14, TMSB15B, ZNF492, F12, TERT, TAFA3, ZBTB39, UNCX, GJD4, RAX2, ADGRB2, FBXO5, TCF23, PLEKHO1, PDZD7, GAL3ST4, BCL11A, ZCCHC12, CD22, SLCO5A1, ARHGAP36, TMEM35A, CKS2, MAST1, CCIN, ASF1B, GRIK1, H2AX, ZNF92, SYCP1, STMND1, RGS17, FAM180B, TRIM54, DMRTB1, SV2A, PGA5, KCNK12, KIF18B, PRIM1, TMEM132B, ROBO2, LSAMP, MYH13, FEV, LEMD1, GFRA3, SALL2, CLEC18C, PNCK, SYT6, HASPIN, HOXC4, HTR7, RFC4, MGAT5B, SUSD5, YIPF7, TEX11, TNNC2, PCDH15, SCHIP1, TMEM190, PLPPR5, CDON, GPHA2, FKBP7, CTNND2, TREM2, NTN5, ENO3, ELOVL2, H2AC20, HRK, MYH6, IL1RAPL1, CBX2, HES6, BIRC5, RECQL4, TIMELESS, GALNT17, CEMIP, SPC25, PTCHD1, TNR, RGS22, KNDC1, TP53TG3D, TTYH2, PCDHA6, RACGAP1, SOX8, STOX1, EFNA2, ODAD2, MTCL3, CEP55, PTPRD, FOXD1, FOXO3B, DLEU7, KRT25, SHISAL2B, CDO1, CHD7, TGIF2, MAPK8IP2, EDNRA, SHISA8, CTNNA2, ST8SIA2, RSPO1, PHF19, FBP2, MYT1L, SH2D7, CDH10, LINGO2, BARX1, ADAM11, PRSS33, H2AC14, MAP1B, ALX4, DPP6, GRID2, CA7, SLC30A10, ADAMTS20, ELAPOR2, H2BC3, GNGT1, HTR6, TACR3, NMNAT2, TNNI1, AIPL1, SST, ZNF560, COL6A6, INTS7, REN, RPL39, DRGX, GRIA4, PCDHB6, PAQR9, SYN2, TUBB4A, TRIM63, SLC22A31, TACC3, SPC24, IGSF9, IRGM, CELF3, PHOX2A, ANKLE1, PLPPR3, OIP5, LRRTM1, HMGA2, PRM1, ARHGAP11A, PLPPR4, UBE2S, AMER2, H4C11, PCDHA11, TTK, FEZ1, ASCL1, H3C8, JPH4, CPXM1, C10orf105, HOXD12, STEAP1B, DDIAS, IGFBPL1, CCDC138, ARL9, FOXD2, CYP4F2, CACNG1, DNAH10, CDC7, THBS4, CDH24, SLC35F1, AURKB, LYPD1, CAMK2B, H2AC25, NR0B1, EMB, TMEM131L, SDR9C7, DGKK, HAND2, CPT1C, ABCB4, ASIP, CCL18, CENPL, SLC7A3, ATP4A, PDGFC, XIRP1, EPHA3, GPRIN1, ZRANB3, NR2F1, SLIT1, KLK6, ORC1, SIX1, HOXA11, C8orf89, PDPN, CACNA1B, NR5A1, RFC3, RFLNA, CATSPER4, AMER3, KIF14, HELLS, SH2D5, ZNF536, DSCC1, ISM1, ZNF521, KNTC1, CRB2, FOXE3, HOXD13, FOXN4, CDH15, SEMA6A, PPEF1, POMK, PCDH10, SSTR4, DNAH3, ZNF423, IL19, TOPBP1, PCDHA8, ACTA1, ZCCHC18, BTN1A1, LY6H, ENHO, CDCA3, IGF2BP1, LIPI, CDH12, COL20A1, CHRNA4, WIF1, MAGEB3, MEIOC, STC2, SCN7A, NAP1L1, CACNA1I, GJA3, KLHL41, SBK2, SEPTIN3, SHMT2, DBX1, CDT1, SMR3B, ZNF724, CLEC18A, RFPL2, FZD2, MXD3, DMRT1, NWD2, ASPM, CAMKV, HAMP, LRRTM3, CDK2, DCDC2C, SPRR2F, SPINK8, CTNNA3, PKMYT1, SEZ6, TUBA1B, BTNL2, FYN, FATE1, FAM163A, ZNF354C, PDXP, EFS, RDM1, GPA33, SMC4, ANO4, GRM4, IGF2BP2, TMCC3, PENK, CCNA1, HOXA13, PNPLA3, NPW, TPO, CACHD1, TAFA5, ANKS1B, SHD, RADIL, P2RX5, FOXL2, GHRL, B3GALT2, TP73, HJURP, GABRA5, HHIPL2, STYXL2, RIMS2, PAQR4, GFRA1, LRRC26, HCN4, NTN3, HCN1, CD101, IP6K3, TMPO, DPYSL5, NSD2, SYT4, PON1, ACTC1, ESCO2, ANLN, CCDC141, CLDN6, ZP1, SPAG5, POLE2, PCDHB2, MAP2, DRC5, HK2, RPS10-NUDT3, HOXA6, MSH2, LRRC7, SHANK1, COCH, USP49, PRKDC, KDM5B, PHF24, PARD6G, LY6G6D, KCNJ6, NRXN1, ANGPTL6, FANCA, MMS22L, SNTG2, CLEC4F, GPC2, PTGES3L, DACH1, NT5DC4, HMSD, DNAJC5G, RAB33A, GALNT5, LRRC3B, C11orf87, ERICH3, CDCA5, HOXC11, ASIC1, KERA, NDST3, RBFOX1, SERPINB7, SKA3, CPA1, P2RX6, EPB41, CHRDL1, SMOC1, CHST1, TNNI2, PKDCC, BEND4, NECAB2, ST8SIA4, H4C13, OR2H2, CECR2, PSD2, FFAR3, MYL1, RHBDL3, RFX6, LUZP2, RGS10, FEN1, CHRFAM7A, CXXC4, REEP1, CENPK, SCG3, MYH15, DPP10, CHML, ZNF474, ANKFN1, DLL3, FGF6, CGB7, PIEZO2, TRIM59, MFAP2, H3C12, TMEM132D, MCHR1, KIF26B, GAS7, GPC6, SKA1, CRABP1, PRM3, GPR55, OSBPL6, VWCE, ZNF280A, MACROH2A2, ARMC12, C14orf39, TROAP, PEG3, AUNIP, DCHS2, PNPLA5, TBX15, PPFIA4, ENC1, UTF1, KIF2A, KIF4A, ASB4, TSPAN2, EXO1, FOXL2NB, DUSP4, PCYT1B, H2AC13, EDA2R, PIMREG, SPMAP2L, GAS2L3, MEOX2, PCDH18, NNAT, UNC13A, SRD5A2, TCERG1L, STARD6, MYL4, STK26, DSC1, MCM7, PTTG1, POTEF, PRIM2, EDN3, STMN1, SGO2, CHAF1A, STIL, CHRNB4, FST, KPNA2, OSR1, RAB39A, C20orf203, SLC7A11, OTOF, RHEBL1, RASD2, TUBB8B, KIF7, NPTX2, DLX6, PRSS12, PEG10, CGREF1, TBX10, SYNGR4, RTKN2, SNCB, RAD51AP1, HOXA1, POC1A, TCP11X1, NXPH4, INCENP, TWIST2, CHEK1, CLPSL1, TMEM179, HAUS6, DCX, PBK, ACBD7, CHRNA5, ROBO1, LRAT, GINS1, SNAP91, METTL21C, H2BC13, CLXN, COL13A1, SLITRK1, PDE3A, DLGAP1, ERCC6L, SPATA31F3, C6orf58, PRAME, HS3ST3A1, TAC3, CITED1, FGF19, GPR161, KHDRBS2, MGAM2, ZBTB8B, CDCA2, MUC16, LRATD1, ZNF648, GNG3, GPR50, DNAJC9, PIK3R6, NRXN3, TNFSF11, GABRG2, UNC5C, SCML2, GJA8, HMGB3, IGSF1, GFY, C6orf118, NGFR, TRIM72, TTC29, RTL9, WDHD1, FFAR1, FAT3, GLT1D1, ADAMTS19, PDYN, EPOP, SP6, KCNT2, BTBD17, CYP26A1, C4orf46, KHDC1L, P2RX3, GAP43, NUDT11, TUBB2B, FOXB1, BMPER, POU4F1, ZNF273, IGFN1, HDAC9, HSF2BP, HROB, PRKG1, KIRREL2, NME8, PCDHB8, DSCAM, MYH4, ZNF714, MED12L, TNN, KIF20B, H2BC9, CRABP2, PRTFDC1, RHOU, RUMY3, LINGO3, DTNA, DCSTAMP, PTCHD4, OR51E1, SACS, SMPX, IL17B, ACAN, GJC1, ZNF695, UHRF1, TMEFF1, COL11A2, CCN4, STAR, MSI1, IGSF23, H4C6, ZBTB12, DTL, MYLK2, CLGN, CNTNAP2, LBX2, AMH, CHN1, H2AC4, ETV5, MLLT11, CKAP5, EYA2, MYH3, TRDN, RPL39L, FOXD4, ST6GALNAC1, H2BC10, EPHB3, GRIA1, SKIDA1, BOC, MEIS3, APBA2, CKAP2L, DEK, KCNK17, TTC24, GABRB2, CCNE1, JARID2, GSG1L, MDGA2, PCDHAC1, RIMS1, DKK2, NCAPH, COL2A1, CENPM, CNIH2, FOXC2, NEMP1, EPHA8, TMEM200C, SHC4, TLX1, CNTRL, RAD54L, VANGL2, ASB18, KIF24, TTLL7, GLIPR2, EFCAB8, PCDHA3, SMC2, OTOS, MB21D2, PABPC5, HEY1, TTN, KIF2C, TET3, CA14, MND1, CNKSR2, SLC7A14, CENPU, CDH7, SAPCD2, MGAM, ZSCAN5B, SERPINB2, CACNA1A, BLM, DRAXIN, HIC2, GINS4, FBN3, LIM2, CCDC169-SOHLH2, EZH2, KCNC1, PCDHA1, KIAA2012, RXRG, PCSK5, HOXA10, GBX1, TRIM71, C10orf71, ATP2A1, GRIK3, OTOG, ARPP21, HJV, TRIP13, IQGAP3, DCC, CPAP, DYDC1, PCDH8, PRAC2, MTFR2, C12orf56, SPEG, GPR158, TTYH3, PSRC1, LDB3, TXNDC2, NALCN, MDFI, CYP19A1, LBX1, CRYGN, CCDC177, ATAD2, FANCD2OS, GRIA2, SCX, FGF8, PIF1, ACTL8, HTR1F, PRKCG, DNA2, FAM240C, BEX1, CKS1B, KIF1A, PRTG, H4C5, MUSK, GPR142, ADAMTS7, SMTNL1, KCNT1, TONSL, ARHGDIG, MYH8, GLB1L3, H2BC26, TRIM36, UBL4B, DNAH12, FANCI, TEDC2, NETO1, CENPH, NUF2, PRSS21, PRND, KCNF1, CACNG5, TRH, MN1, ZGRF1, CALML5, KCNG3, ETV4, ELAVL3, PLCXD1, LHFPL2, ZNF385C, GALNT13, KIF15, CDCA4, TMEM121B, MSH6, EBF3, CYTL1, CPA6, SLC32A1, TNFRSF13C, P2RY1, LRRN3, PACC1, SOX2, CABLES2, ADCYAP1, CENPF, CNTFR, CDC6, MYBPH, TENM3, ARHGAP33, GINS2, ZKSCAN2, SPINK5, DEPDC1, FOXI3, CPNE7, TNNT1, OGN, KCNH5, ANKRD30BL, ZDHHC22, HDAC2, PEX5L, FGF5, PLK1, CHRNG, PCSK1, SOBP, CACNA1G, SEMA3A, ZNF738, JAKMIP2, C21orf58, FNDC1, BUB1, CYP4F22, GPR141, FZD10, CAVIN4, NXF2B, ADPRHL1, EME1, AFF3, ZNF516, NDST4, ST6GALNAC5, LEFTY2, FOXM1, SGCD, GRIA3, CLEC4M, OLFM3, ENAH, ETV1, SBK1, GOLGA6L7, MAB21L1, HSD17B13, WT1, ACSM4, SYT1, COL9A1, STXBP5L, CHP2, ZNF280C, C3orf52, STRC, MRLN, MC4R, H3C11, ESM1, WNT10B, FZD9, XKR7, CALB2, ADGRB1, CHRNA1, GDF6, PCDHA9, ELSPBP1, CPNE4, CRISPLD1, NCAPG, NOG, ACVR2B, N4BP2, TXLNB, MCM6, LMNB2, SLC8A3, SYCE2, HSPA6, CCNE2, TMEM132C, TPRG1, IRX4, DPYSL3, GRIK2, PYGM, NHLH2, ACRV1, RRM2, FABP5, LGI1, ZWINT, MCM10, GRIN2B, TTYH1, VSTM2L, E2F1, NREP, MAP7D2, GPR156, ST8SIA3, HS3ST4, CHRNA7, FAM111B, SELENOV, PCDHGB1, FGF10, DAB1, NKAIN2, SPTA1, TEX26, GLYATL2, LAMP5, PCDHB16, GATA4, ADRA1D, CXCL13, PHLDA1, UBE2T, HMCN1, H2BC6, GJA1, DSC3, CDC20, PLAAT1, SLC16A1, TMEM215, DENND5B, NDC80, BRDT, ADCY2, TLE4, PRC1, ELOVL4, COLGALT2, DEFB126, RBM24, ECEL1, CHRNA9, FOXG1, IGLON5, SLC15A1, ARHGAP20, DMRT3, SCRT2, CYP11A1, CLVS1, PAK3, TUBA1A, FRMPD3
Column: pone.0312178.s001.csv--C3orf80; pone.0312178.s001.csv--C3orf80_1

Paper: PMC11515993
